Paper: PMC5800060
Source: Rummagene, which extracts columns of genes from supplementary tables. Genes are given as human symbols even where the study used another organism, and not in the table's order.

Column: evx277_supp.docx-1-Gene_name
Caption: The information of the RNA-seq data used in this study was listed in **supplementary data set S1**  Click here for additional data file
Genes (15): CDK13, COG3, CACNA1D, GRIA2, NOVA1, FLNB, UNC80, FLNA, CADPS, NEIL1, GABRA3, CYFIP2, IGFBP7, KCNA1, GRIK2
